Paper: PMC8211067
Gene lists read by software from the paper's tables and supplementary files (Rummagene). Names were converted to human gene symbols, whatever the organism studied; row order is not kept.

Column: bmjdrc-2021-002217.nxml--Gene_name; bmjdrc-2021-002217.nxml--Gene
Caption: identified. The evidence for pathogenicity classification according to the ACMG-AMP guidelines is provided in **table 3**  Evidence attributes of the identified variants of monogenic diabetesABCC8PDX1INS-IGF2PAX4HNF1A
Genes (5): ABCC8 HNF1A INS-IGF2 PAX4 PDX1
